Paper: PMC6773855
Gene lists read by software from the paper's tables and supplementary files (Rummagene). Names were converted to human gene symbols, whatever the organism studied; row order is not kept.

Column: 41467_2019_12428_MOESM5_ESM.xlsx-Sheet1-Gene
Caption: Supplementary Data 1
Genes (40): ABCC9 ANK2 ANP32B ATP7B BRWD1 CCNB2 CCT2 CDC27 CTBP2 CTDSP2 DNAJC6 DOC2A FBXO30 FCHSD1 GAK GFI1 GPR21 HLA-DRB1 KRT38 LMNTD1 MEF2A MUC16 MUC19 MUC3A PLEC PRDM12 RAB3IP SAMD11 SIGLEC15 SRSF10 STRN TAS2R46 TBCE TSSK3 USF3 WFS1 WWC1 ZNF224 ZNF577 ZNF717
